Paper: PMC3926837 (part 2 of 3)
Gene lists read by software from the paper's tables and supplementary files (Rummagene). Names were converted to human gene symbols, whatever the organism studied; row order is not kept.

Column: oncotarget-04-2419-s003.xlsx-PC3_0_5uM-SYMBOL
Caption: with cell cycle and DNA replication were observed in LNCaP and VCaP (Table 1, **Supplemental Table S2**)
Genes (648): AAGAB ABCA9 ABCG1 ABHD2 ABHD4 ACYP2 ADAM19 ADAM22 ADAMTS6 ADARB1 ADGRD2 ADGRF1 ADGRF5 ADGRG6 ADGRV1 AFAP1L1 AGBL2 AGBL3 AGT AKAP12 AKR1B10 AKR1E2 ALDH3B2 ALKBH8 ALPK3 ALPP AMIGO2 ANKLE1 ANOS1 ANTXR2 AOX1 AP3B2 AP5Z1 APC APOBEC3B APOBEC3G APOL6 AREG ARG2 ARHGAP24 ARHGDIB ARHGEF26 ARHGEF7 ARID1B AS3MT ATP10D ATP9B ATXN3 BANK1 BCL11B BDH2 BFSP1 BIK BTBD9 BTC C1QTNF1 C1R C21orf58 C3 C6orf52 CA13 CACNB2 CACNG8 CADM4 CAMK2D CAMTA1 CAPN8 CAPSL CARD6 CASP14 CASP4 CBR3 CBS CC2D2A CCDC148 CCDC32 CCDC85B CCL28 CCN2 CCS CDC14A CDC42EP1 CDK1 CDK6 CEACAM1 CEACAM5 CEACAM6 CEP19 CEP68 CFLAR CHD2 CHRNA1 CIRBP CLCN4 CLDN11 CLEC11A CLIP2 CLMP CLTRN CLU CMPK2 CNBD2 COL4A3 COL6A3 COL8A1 COMTD1 COPA COQ10B CORO1A COXFA4L3 CPEB2 CR1 CRISPLD2 CRYGS CSF2 CSRNP3 CTHRC1 CTSC CXCL1 CXCL6 CXCL8 CYB5R2 CYFIP2 CYP27C1 CYRIA DAB2IP DAW1 DCXR DDX60 DDX60L DGKQ DHRS2 DIO2 DMC1 DNAH1 DNAJC28 DNAJC9 DOK7 DPF3 DPYSL4 DUS4L DUSP6 DYNLT5 DZIP3 EHF ELOB ELOVL4 ELOVL6 ELP2 EME2 EN2 ENPP1 ENTPD5 EPHX4 EPSTI1 ERAP2 ERRFI1 EWSR1 EYA3 EZR F3 FAM13B FAM20A FAM222A FAM76B FANCB FAR2 FAS FBXO42 FGF1 FGFBP1 FGFR1 FIBCD1 FIGN FITM1 FLG FOXN2 FOXQ1 FOXR2 FST FYB1 GAL GASK1A GBP1 GBP3 GCHFR GIPC2 GNAL GNB4 GNB5 GNL1 GOPC GPM6B GPR155 GPR176 GPR63 GREM1 GSAP GSTZ1 GTF3C6 GYG2 H1-2 H2AC11 H2AC13 H2AC14 H2AC17 H2AC6 H2AC8 H2AJ H2BC12L H2BC21 H2BC5 H2BC9 H3C1 H3C10 H3C2 H4C5 H4C8 HAS2 HAS3 HCFC1R1 HEMK2 HERC3 HGF HK2 HMGA2 HNMT HNRNPD HOMER3 HOXA13 HOXA2 HOXA4 HOXB9 HPF1 HRK HSD3B1 HSH2D HSPB1 ICAM1 ID2 IFI44L IFIH1 IFIT1 IFITM1 IFT122 IGFBP3 IGFBP5 IL12A IL12B IL13RA2 IL1B IL1R2 IL1RN IL24 IL27RA IL33 IL6 IL7R INHBA INHBB INTS7 ITGB3 ITGB6 ITGB8 ITGBL1 KCNJ2 KCNQ4 KCTD15 KIAA1210 KIAA1958 KISS1R KITLG KLF7 KLHDC1 KLK3 KLK6 KMO KRCC1 KRT34 KRT6A KRT6B KRT75 KRT78 KRT8 KRTAP1-5 KRTAP19-1 KRTAP7-1 KYNU LDB3 LEPR LHPP LIFR LMO2 LOXL4 LPAR1 LPP LRRC14 LRRC17 LRRC27 LRRC28 LRRC34 LTB LTBP2 LXN LYPD3 LYPD6B MACC1 MACROH2A2 MAK MAP2 MAP3K2 MAPRE2 MARK1 MB MCFD2 MDFIC MEGF8 MEIOC MESP1 METAP1D MFAP5 MGAT4A MILR1 MINDY2 MISO1 MKLN1 MKNK1 MKX MLKL MLLT3 MMAA MMP1 MR1 MRPL41 MS4A7 MT1F MT1G MT1H MT1HL1 MT1X MTA3 MTAP MTURN MUC1 MUC5AC MXD4 MYRF NAA30 NAALAD2 NAALADL2 NADK2 NCF2 NCKAP5 NDUFS7 NEGR1 NEK7 NEK9 NEO1 NEXN NFATC3 NHERF1 NMB NNMT NOG NOX5 NR2C1 NR2E3 NSL1 NSMAF NTNG2 NUDT7 NUP188 OAS1 OAS2 OAS3 OASL OCEL1 ONECUT2 OR1E1 OSBPL6 OTX2 PADI1 PAG1 PAICS PANK2 PARP12 PARP14 PCDHAC1 PCDHGA4 PCLO PCSK9 PDE1C PDE4B PDE4DIP PDE8B PECAM1 PEG10 PEX5L PGAP1 PHETA2 PHF11 PHF14 PHOSPHO2 PIAS2 PIGB PIGX PIK3C3 PITRM1 PITX1 PLA2G7 PLAAT4 PLAC8 PLAU PLAUR PLCXD3 PLD1 PLEC PLEKHB1 PLXNC1 POLR3B POLR3K PP2D1 PPARGC1B PPM1E PPP2R2B PPP2R5C PREX1 PRKACB PRLR PROSER2 PRTFDC1 PSIP1 PSMB8 PSMG4 PSTPIP2 PTGER3 PTGR3 PTGS2 PTPRA PTPRB PTPRR QRSL1 RAB18 RAB2A RAB31 RAB6B RAP1GAP2 RARRES1 RBM11 RBM24 RBM48 RBMS3 RBPMS2 RCBTB2 RECK RELN RFPL2 RGS2 RGS4 RGS7 RHOB RICTOR RIN2 RNASEH2B RNFT1 RNFT2 ROPN1 ROPN1L RPL10 RPL7 RPP30 RPS27L S100A4 S100A5 S1PR2 SACK1A SAMD9 SBSPON SCAF11 SCARA3 SCEL SCG5 SCN1B SCN9A SCNN1A SCNN1G SDCBP2 SEC63 SELENOH SEMA6B SENP6 SERAC1 SERPINB2 SERPINB3 SERPINB4 SERPINB7 SERPINH1 SERPINI1 SERTAD4 SETDB1 SGK3 SH3GL2 SHANK1 SHISA3 SIN3A SIPA1L2 SIRPB1 SIRPD SIX4 SKIC8 SLAIN2 SLC16A7 SLC19A1 SLC1A4 SLC25A27 SLC25A36 SLC26A4 SLC2A11 SLC2A13 SLC35F5 SLC43A1 SLC43A2 SLC43A3 SLC44A5 SLC46A1 SLC4A4 SLC4A8 SLC60A1 SLC66A1 SLC6A14 SLCO3A1 SLITRK6 SMG9 SNORC SNPH SNTB1 SNX14 SNX5 SPART SPATA7 SPINK6 SPRR1B SQSTM1 SREK1IP1 SRGAP3 ST6GALNAC1 ST6GALNAC5 STMN4 STPG3 STRADA STT3B SYCP2 SYK TACC1 TAMM41 TARS3 TBC1D30 TBC1D31 TBCD TCEA3 TCEANC2 TDO2 TENM2 TEP1 TFF2 TFPI TGFB2 TGIF2 TGOLN2 THBS1 THNSL2 THRAP3 TIMM17A TLCD5 TLR4 TLR6 TM4SF1 TM7SF2 TMEM100 TMEM106B TMEM144 TMEM150C TMEM151B TMEM154 TMEM200B TMEM234 TMEM273 TMSB15A TMX3 TNFAIP3 TNFRSF10A TNFRSF11B TNFRSF18 TNFRSF19 TNFSF13B TNFSF15 TNIP1 TOM1 TOX TP73 TPPP TRD TRIB3 TRIM36 TRIM9 TRPC1 TTC12 TTC22 TTC39A TXNIP TYRO3 U2SURP UNC13B VCAM1 VCAN VGLL1 VWA3B VXN WDR27 WDR91 WNT10A WSB1 WT1 XDH XYLB YBX3 YPEL1 ZBED2 ZBTB18 ZBTB2 ZBTB8B ZC3HAV1L ZFYVE16 ZNF10 ZNF417 ZNF420 ZNF519 ZNF532 ZNF547 ZNF573 ZNF579 ZNF618 ZNF780A ZNF827 ZNF852 ZNHIT6 ZSWIM8 ZXDC

Column: oncotarget-04-2419-s003.xlsx-PC3_10uM-SYMBOL
Caption: with cell cycle and DNA replication were observed in LNCaP and VCaP (Table 1, **Supplemental Table S2**)
Genes (1476): AADAT AASDH ABAT ABCA5 ABCA9 ABCB5 ABCC10 ABCG1 ABHD2 ABLIM1 ABLIM2 ABRAXAS1 ABTB3 ACAP3 ACOX3 ACYP2 ADAM12 ADAM19 ADAM22 ADAM8 ADAMTS6 ADARB1 ADAT2 ADCK5 ADCY7 ADGRD2 ADGRF1 ADGRG1 ADGRG6 ADIRF ADM ADORA1 ADORA2B ADSS1 AEN AFAP1L1 AGO3 AGPS AHCYL2 AHNAK2 AIMP1 AK4 AKAP12 AKAP13 AKR1B1 AKR1B10 AKR1C1 AKT2 ALAD ALDH1B1 ALDH2 ALDH3A1 ALDH6A1 ALDOC ALG10B ALG5 ALKBH8 ALPK3 ALPP ALYREF AMELX AMIGO2 AMMECR1 ANGPTL6 ANKRD1 ANKRD22 ANKRD26 ANKRD44 ANKRD6 ANO1 ANOS1 ANP32A ANP32B ANP32E ANPEP ANTXR2 ANXA3 AOX1 AP1G2 AP1S1 AP1S2 AP5Z1 APOBEC3B APOBEC3C APOBEC3G APOL6 AQP11 AREG ARG2 ARHGAP28 ARHGDIB ARHGEF10L ARHGEF12 ARHGEF26 ARHGEF7 ARID1B ARID2 ARID3A ARL15 ARL3 ARL6 ARSD ASB14 ASIC1 ASMTL ASNS ATF1 ATF7IP2 ATG2A ATG4B ATOSA ATP10A ATP10D ATP11B ATP6V0A1 ATP9A B3GNT5 BAIAP2 BAMBI BANK1 BBIP1 BBLN BBS4 BCCIP BCKDHB BCL11B BCL2L11 BCL6 BDH2 BDP1 BEND7 BEX5 BFSP1 BHLHE22 BHLHE41 BIK BIVM BMERB1 BMP2K BMPR1B BNC2 BNIP1 BOD1L1 BOLA2 BRD2 BRIX1 BSCL2 BTBD9 BTC BTD BTN2A2 BTN3A3 C15orf62 C16orf46 C1QTNF1 C1orf116 C1orf50 C2orf68 C3 C3orf38 C6orf132 C8orf82 C9orf72 CA1 CA13 CA5B CA9 CAB39L CACNG8 CADM4 CALHM3 CAMK2D CAMTA1 CAPN5 CAPRIN2 CAPS CAPSL CARD10 CARD6 CARD8 CASP1 CASP14 CASP4 CASP8AP2 CAV1 CAV2 CBR3 CBS CBX5 CC2D2A CCDC125 CCDC148 CCDC163 CCDC171 CCDC181 CCDC32 CCDC50 CCDC59 CCDC85B CCDC92 CCDC9B CCL28 CCN2 CCNJ CCS CD109 CD274 CD300LG CD58 CDC14A CDC25A CDC42EP1 CDC42EP5 CDH7 CDK6 CDKAL1 CDKN1C CDON CDS2 CEACAM1 CEACAM5 CEACAM6 CELSR3 CEP152 CEP19 CEP41 CEP57L1 CEP68 CERS6 CFAP119 CFAP20DC CFLAR CGAS CHCHD7 CHD2 CHD3 CHML CHRM3 CHRNA1 CHST11 CHST3 CIRBP CLCF1 CLCN3 CLCN4 CLDN1 CLDN11 CLDN8 CLEC11A CLGN CLIP2 CLK4 CLMP CLPP CLTCL1 CLTRN CLU CMPK2 CNBD2 CNFN CNOT9 CNTLN COA6 COA7 COIL COL15A1 COL4A3 COL4A6 COL6A3 COL8A1 COMTD1 COPA COQ10B COQ3 COXFA4L3 CPA4 CPD CPE CPED1 CPM CREG2 CRISPLD2 CRYGS CSF1 CSF2 CTAGE1 CTDSPL CTH CTHRC1 CTPS2 CTSC CTSZ CUL9 CUX1 CXCL1 CXCL5 CXCL6 CXCL8 CYFIP2 CYP2R1 CYP2U1 CYP4X1 CYP7B1 CYSLTR1 DAND5 DAW1 DAZAP1 DCXR DDHD1 DDX19A DDX46 DDX60 DDX60L DEDD DENND1B DENND2C DEPDC1 DERL1 DESI2 DGAT1 DGKQ DHODH DHRS2 DHRS3 DIO2 DIPK1B DIRAS2 DMTN DMXL2 DNAAF5 DNAJC15 DNAJC17 DNAJC24 DNAJC28 DNAJC6 DNAJC7 DOK4 DOK7 DOP1B DPF3 DPP3 DPY19L1 DPY19L4 DPYSL3 DPYSL4 DRAP1 DRC8 DSC3 DTYMK DUS4L DUSP18 DUSP6 DUSP9 DYNC2LI1 E2F2 E2F8 ECE2 ECHDC2 ECM2 EDN1 EDRF1 EEF1AKMT2 EEIG2 EFEMP1 EFHD2 EFNB2 EFNB3 EFR3B EHD4 EHF EID1 ELAPOR1 ELF3 ELFN2 ELK3 ELOVL4 ELOVL6 EMB EMC3 EME2 EML6 EMP2 EMP3 EMSY ENPP1 ENPP5 ENTPD5 ENTREP3 EPB41L3 EPB41L4A EPHA3 EPHB3 EPHX1 EPHX4 EPM2AIP1 EPN3 EPPK1 EPS8L1 EPSTI1 ERAP1 ERAP2 ERGIC2 ERP27 ERRFI1 ESPL1 ETFDH ETS1 ETV5 EWSR1 EXOC3 EXOC6B F12 F3 F5 FABP4 FAM120A FAM124A FAM13A FAM13B FAM171A1 FAM222A FAM229B FAM234A FAM43A FAM89B FANCB FANCD2 FAR1 FAR2 FAS FBLIM1 FBXL14 FBXL19 FBXO24 FBXO28 FBXO4 FCHO1 FERRY3 FGB FGD3 FGF1 FGFR1 FGFR1OP2 FHAD1 FIBCD1 FIGN FKBP1B FLG FLNB FMN2 FMNL1 FNBP1 FOLH1 FOS FOXA1 FOXM1 FOXO4 FOXO6 FOXQ1 FRMD4A FRMD4B FSD1L FST FURIN FUT3 FYB1 FYN FYRD1 GABPB2 GAL GALNT15 GALT GAREM1 GASK1A GASK1B GBP1 GBP3 GCAT GCDH GCHFR GDF11 GDPD5 GIN1 GIT2 GJA1 GJA3 GJB2 GJB3 GLCCI1 GLCE GLE1 GLIPR1 GLUL GM2A GNB4 GNB5 GPATCH2L GPATCH4 GPR155 GPR161 GPR39 GPS2 GPX8 GREM1 GRIPAP1 GRK4 GSAP GSPT1 GSTT2 GTF2I GTF3C6 GUCY1B1 GYG2 H1-2 H2AC11 H2AC13 H2AC14 H2AC15 H2AC17 H2AC25 H2AC6 H2AC8 H2AJ H2BC11 H2BC12L H2BC14 H2BC21 H2BC3 H2BC5 H2BC9 H3C1 H3C10 H3C2 H3C3 H4C2 H4C4 H4C5 H4C8 HAS2 HAS3 HCFC1R1 HDAC9 HDGF HDGFL3 HEATR5A HELLS HEMK2 HES6 HEXD HEXIM1 HFE HINT3 HIP1 HIVEP3 HK2 HLA-DOB HMGA2 HMGCLL1 HMGCS1 HMGN5 HMX2 HNF4G HNMT HNRNPD HNRNPH1 HOMER2 HOMER3 HOXA13 HOXA3 HOXA4 HOXA7 HOXB2 HOXB3 HOXB5 HOXB6 HOXB8 HOXB9 HOXC10 HS3ST3A1 HS3ST3B1 HSD17B14 HSD3B1 HSH2D HSPA4L HSPB1 ID1 ID2 ID3 ID4 IFI44L IFIH1 IFIT1 IFITM1 IFNA10 IFNAR2 IFRD2 IFT122 IGFBP3 IGFBP5 IGFLR1 IL12A IL13RA2 IL15 IL1B IL1R2 IL1RAP IL1RN IL24 IL27RA IL33 IL36A IL6 IL7 IL7R ING1 INHBA INO80D INPP4B INTS4 INTS7 IRF7 ITGA2 ITGA3 ITGB6 ITGB8 ITGBL1 ITPKB ITPR1 ITPR2 JADE2 JAK1 JCAD JPH2 JUND KBTBD3 KCMF1 KCNJ2 KCNK6 KCNMA1 KCNMB2 KCNQ4 KCTD15 KCTD2 KCTD21 KDM4C KDM4D KHDRBS3 KIAA0513 KIAA1217 KIAA1958 KIF14 KIF3A KIF5C KIF6 KIFC2 KISS1R KITLG KLF11 KLF6 KLF7 KLHDC1 KLHL23 KLHL28 KLHL29 KLHL7 KLK6 KMO KPNB1 KRCC1 KRIT1 KRT15 KRT34 KRT37 KRT6A KRT6B KRT75 KRT78 KRT8 KRT80 KRTAP4-2 KYNU L3MBTL3 LAD1 LAMA4 LAMC2 LARGE2 LARS1 LCA5 LCA5L LDB3 LEPR LGALSL LGMN LHPP LIF LIFR LIMCH1 LIMS3 LIPG LMAN2 LMNB1 LMO2 LOC728743 LOXL2 LOXL4 LPAR1 LPAR3 LPGAT1 LPP LRFN1 LRFN4 LRIG2 LRIG3 LRP2 LRP3 LRPPRC LRRC14 LRRC2 LRRC27 LRRC34 LRRC38 LRRC41 LRRC66 LRRC7 LTB LTB4R LTBP2 LTBR LTV1 LURAP1L LXN LYPD1 LYRM9 MACC1 MACROD2 MACROH2A2 MAGEH1 MAGOHB MAK MAL MALL MALSU1 MAML2 MAN1A1 MAP2 MAP3K20 MAPK13 MAPRE2 MAPT MARCKS MAST4 MB MCPH1 MDFI MDFIC MDM2 MEAK7 MECOM MED13L MEGF6 MEIG1 MEIOC MESP1 MESP2 MEST METAP1D METTL21A METTL4 METTL8 MEX3A MFAP5 MFSD2A MGAT4A MGLL MIB1 MIB2 MICAL1 MICAL3 MICALL2 MID1 MIDN MILR1 MIOS MISO1 MIX23 MKI67 MKNK1 MKX MLKL MLLT11 MLLT3 MMACHC MMP1 MMP10 MMP14 MOB3B MOCOS MORN4 MPPE1 MR1 MREG MROH1 MRPL15 MRPL23 MRPS15 MSH3 MSI2 MT1F MT1G MT1H MT1HL1 MT1X MTBP MTFP1 MTHFD1L MTHFR MTM1 MTMR2 MTPAP MTRES1 MUC1 MUC5AC MVB12A MXD4 MYBL2 MYO1B MYO3A MZF1 N4BP2L1 N4BP2L2 NABP1 NALCN NANOS1 NAP1L1 NAP1L2 NAV1 NAV2 NAV3 NBEA NBPF1 NBR1 NCF2 NCKAP5 NCOA1 NDP NDRG4 NDST1 NDST2 NDUFB6 NEDD4L NEFL NEK3 NEK7 NEK9 NEO1 NETO1 NEXN NFATC3 NFIA NFIC NFKB1 NFYB NHERF1 NHLRC2 NIPAL2 NLRX1 NME6 NMI NMRK1 NMT2 NNMT NNT NOG NOX5 NPEPL1 NPM3 NQO1 NR2C1 NRGN NSMAF NT5C NT5E NUB1 NUCLEOLIN NUDT4 NUDT7 NUFIP1 NUP153 NUP160 NUP188 NUP62 NUPR1 OAS1 OAS2 OAS3 OCEL1 OLR1 OPA1 ORAI2 ORMDL2 OSBPL6 OTUD3 OXTR P2RX5 P2RY1 PAG1 PAICS PAIP1 PALM2AKAP2 PANK2 PARP12 PARVA PCDHGA4 PCGF6 PCLO PCNX1 PCOLCE2 PCSK9 PCYOX1 PDE1C PDE4A PDE4B PDE4DIP PDE5A PDE6D PDGFA PDGFB PDP1 PDSS2 PDZD2 PDZD8 PECAM1 PEG10 PER3 PEX26 PEX39 PFDN4 PFN4 PGAP1 PGM2L1 PGM5 PHF11 PHF19 PHF20L1 PI4K2A PIGB PIK3AP1 PIK3C2A PIK3IP1 PIK3R3 PILRB PITRM1 PITX1 PJVK PKD2 PKIA PKN2 PKP1 PLA2G7 PLAAT4 PLAC8 PLAGL1 PLAU PLAUR PLCL2 PLCXD3 PLD1 PLEC PLEKHB1 PLIN2 PLIN5 PLK1 PLPP4 PLSCR2 PLXNA3 PMEPA1 PNMA1 POLE2 POLK POLR3GL POLR3K PPARGC1B PPIG PPIL1 PPL PPM1E PPM1L PPP1R21 PPP1R3B PPP2R2B PPP2R3C PPP2R5C PRAMEF12 PRCP PRKACB PRKAR2B PRMT6 PROK1 PROM2 PROSER2 PRR16 PRR5L PRTFDC1 PSIP1 PSMA8 PSMB2 PSMB8 PSMC2 PSMG4 PSTPIP2 PTBP2 PTGES PTGR3 PTGS2 PTHLH PTK2 PTPN13 PTPN7 PTPRR PVR PXDC1 PYGB PYROXD1 QRSL1 QTRT1 RAB11FIP3 RAB18 RAB27A RAB29 RAB30 RAB31 RAB4B RAB6B RABGAP1L RABIF RABL3 RAD18 RAI14 RALGAPA2 RANBP10 RAP1GAP RAP1GAP2 RARG RARRES1 RASD1 RASSF10 RASSF2 RASSF9 RBBP6 RBM11 RBM24 RBM4 RBM48 RBMS3 RBMX RBMXL1 RBP7 RBPMS2 RCBTB2 RCC2 RECK REEP6 REG4 RELN REPS2 RFESD RFX3 RGS2 RGS4 RGS7 RHBDD2 RICTOR RIMKLA RIN2 RIN3 RIPPLY3 RIT1 RNASEH2B RNASEH2C RNF123 RNF125 RNF141 RNF168 RNFT1 RNFT2 ROBO1 ROGDI ROPN1L RPE65 RPL7 RPP30 RPS27L RPS6KA2 RPS6KA6 RREB1 RRP12 RRP15 RSAD2 RSPH1 RSRP1 RTN4RL1 RUNX2 RUNX3 S100A4 S100A5 S100A9 SACK1A SAMD13 SAMD14 SAMD9 SAMHD1 SCARA3 SCARB1 SCEL SCG5 SCN11A SCN9A SCPEP1 SDC2 SDCBP2 SEC62 SEC63 SEMA3A SEMA6B SENP1 SENP6 SENP7 SEPHS1 SERAC1 SERPINB2 SERPINB3 SERPINB4 SERPINB7 SERPINH1 SERPINI1 SERTAD1 SERTAD4 SESN3 SETDB1 SFI1 SFT2D1 SFXN4 SGK3 SGO1 SGSH SGSM3 SH2D2A SH3BGR SH3GL2 SH3KBP1 SHISA3 SINHCAF SIPA1L1 SIPA1L2 SIRAL1 SIRPA SIRPB1 SIRPD SIRT4 SKI SKIC8 SLC12A2 SLC12A6 SLC16A14 SLC16A9 SLC19A1 SLC1A3 SLC25A13 SLC25A27 SLC25A43 SLC26A4 SLC2A11 SLC2A12 SLC2A13 SLC30A1 SLC30A4 SLC35G1 SLC43A1 SLC43A3 SLC46A1 SLC4A8 SLC60A1 SLC6A14 SLC7A1 SLC8A1 SLC9A8 SLCO3A1 SLFN13 SLFN5 SLITRK6 SMAD1 SMAD3 SMAD7 SMARCE1 SMG9 SMIM14 SMOC1 SMURF2 SNORC SNPH SNRNP70 SNRPB2 SNTB1 SNX29 SOCS1 SOCS6 SORBS1 SORBS2 SORBS3 SP1 SP100 SPART SPATA6 SPATA7 SPECC1L SPINK1 SPINK6 SPTAN1 SQSTM1 SRCAP SRD5A1 SREK1 SREK1IP1 SRGAP2 SRI SRR SRRM2 SRSF10 SRSF11 ST18 ST6GALNAC5 STAM2 STAT6 STIM2 STON2 STOX1 STRADA STT3B STUB1 STX12 STXBP1 STXBP4 SUDS3 SULT2B1 SYDE1 SYK SYTL4 TACC1 TACO1 TAF15 TAMM41 TAP2 TAPBP TARS3 TATDN3 TBC1D16 TBC1D30 TBC1D31 TBCE TBL1XR1 TC2N TCAF1 TCEA3 TCERG1 TCF3 TCTA TDRD3 TEAD2 TECPR1 TENT5C TET1 TEX14 TFPI TFPI2 TGFB1I1 TGFB2 TGIF1 TGIF2 TGOLN2 THAP5 THAP8 THBD THBS1 THNSL1 THNSL2 TIMCC TIPIN TIPRL TJP2 TLK2 TLN2 TLR1 TLR4 TM4SF1 TM7SF2 TM7SF3 TMC5 TMC7 TMEM100 TMEM121 TMEM143 TMEM154 TMEM156 TMEM170A TMEM176B TMEM200A TMEM200B TMEM218 TMEM234 TMEM237 TMEM74 TMEM74B TMF1 TMPO TMSB15A TMSB15B TMT1A TMUB1 TNC TNFAIP3 TNFRSF10A TNFRSF11B TNFRSF18 TNFRSF19 TNIK TNIP1 TOMM40L TOR1AIP2 TOX TP53INP1 TPD52L1 TPK1 TPPP TRAF5 TRAPPC13 TRHDE TRIB2 TRIB3 TRIM14 TRIM16 TRIM36 TRIM4 TRIM7 TRIM8 TRIM9 TRIP6 TRMT11 TRMT13 TRNP1 TRPC1 TRPV1 TSGA10 TSKU TST TTBK2 TTC12 TTC22 TTC3 TTC39A TTC9 TTLL1 TTPAL TUBA1A TUBA4A TUBB2B TUBB3 TXNDC16 TXNIP TXNL4B TXNRD2 TYRO3 U2SURP UBE2D4 UBE2J1 UBE2K UBE2W UBL3 UGCG UNC13B USP15 USP34 USP45 UTP25 VASH1 VCAN VEGFA VGLL1 VIM VPS13A VPS8 VWA5A VXN WAC WDFY3 WDR13 WDR33 WDR76 WDR91 WNK1 WNT10A WNT3 WNT5A WSB1 WT1 XPR1 XRCC4 XYLB YPEL1 ZBED2 ZBTB18 ZBTB2 ZBTB38 ZBTB7A ZBTB8A ZBTB8B ZCCHC10 ZCCHC12 ZCCHC4 ZDHHC11 ZDHHC15 ZDHHC2 ZEB1 ZFP28 ZFP36 ZFP36L1 ZFP41 ZFYVE1 ZFYVE16 ZHX2 ZMYM3 ZMYM5 ZMYND11 ZMYND8 ZNF10 ZNF117 ZNF155 ZNF18 ZNF202 ZNF207 ZNF211 ZNF222 ZNF226 ZNF229 ZNF253 ZNF276 ZNF280C ZNF284 ZNF292 ZNF326 ZNF333 ZNF347 ZNF391 ZNF417 ZNF420 ZNF513 ZNF532 ZNF540 ZNF557 ZNF573 ZNF579 ZNF582 ZNF600 ZNF618 ZNF620 ZNF639 ZNF689 ZNF701 ZNF75A ZNF783 ZNF827 ZNF83 ZNF846 ZNHIT6 ZSWIM6 ZSWIM8 ZXDC

Column: oncotarget-04-2419-s003.xlsx-VCaP_0_5uM-SYMBOL
Caption: with cell cycle and DNA replication were observed in LNCaP and VCaP (Table 1, **Supplemental Table S2**)
Genes (1120): ABCA1 ABCA5 ABCB11 ABCC6 ACBD5 ACE2 ACP3 ACSM3 ACTR2 ACYP2 ADAM7 ADAMTS1 ADAMTS5 ADARB1 ADD2 ADH1C ADORA2B AEN AFAP1L2 AHRR AJAP1 AJUBA AK7 AKAP12 AKAP7 AKR1D1 ALDH1B1 ALDH3B2 ALG10 ALG10B ALOXE3 ALYREF AMIGO2 ANAPC10 ANK2 ANKRD13B ANKRD18A ANKRD22 ANKS1B ANLN ANP32E APBA1 APOBEC3B APOL2 APP APPBP2 AQP3 ARHGAP11A ARHGAP19 ARHGAP28 ARHGAP29 ARHGEF26 ARHGEF28 ARHGEF39 ARK2C ARL4A ARL4C ARMCX3 ARMCX4 ARSA ASB2 ASF1B ASIC1 ASPM ATAD2 ATAD2B ATG4B ATP10A ATP1A4 ATP2B1 ATP5PO ATP8A1 ATRX ATXN1 AURKA AURKB AVL9 B3GALT4 BARD1 BCAP29 BCHE BCL2L12 BCLAF3 BDH2 BIRC5 BLM BLNK BOC BORA BORCS7 BRCA1 BRCA2 BRD2 BRIP1 BRIX1 BTG3 BTN3A1 BTN3A2 BTN3A3 BUB1 BUB1B BUB3 C11orf65 C12orf60 C18orf54 C1orf159 C1orf53 C3orf38 C4orf33 C4orf46 C5orf34 C9orf40 C9orf72 C9orf85 CA12 CA4 CAB39L CACNA2D2 CACYBP CADM1 CADM2 CALML4 CAMK2N1 CAMKMT CAPS2 CARD10 CBFA2T2 CBR3 CBX4 CCDC138 CCDC18 CCDC181 CCDC186 CCDC34 CCDC86 CCDC88C CCDC92 CCNA2 CCNB1 CCNB2 CCNE2 CCNF CCNL2 CD44 CDC14B CDC20 CDC25A CDC25C CDC45 CDC6 CDCA2 CDCA3 CDCA4 CDCA5 CDCA7 CDCA7L CDCA8 CDH6 CDK1 CDK14 CDK2 CDKAL1 CDKL3 CDKN2B CDKN2C CDKN3 CDT1 CDYL CELF2 CELF5 CENPA CENPE CENPF CENPH CENPI CENPK CENPL CENPM CENPN CENPQ CENPU CEP128 CEP152 CEP55 CEP57 CEP72 CEP89 CFAP54 CFAP69 CFAP91 CGNL1 CHAF1A CHAF1B CHEK1 CHEK2 CHST3 CIP2A CIRBP CIT CITED2 CKAP2L CKS1B CLDN8 CLEC7A CLIP1 CLSPN CLTA CLTRN CLUL1 CMTM7 CNTD1 CNTLN CNTNAP2 CNTNAP5 COA7 COPA COQ10B CPPED1 CRACD CREB3L4 CREBRF CREM CRIM1 CSE1L CSGALNACT1 CSMD1 CSRP2 CTLA4 CTNND2 CTSC CYLD CYP2C9 CYP4F11 CYRIA DACT3 DAZAP1 DBF4 DCK DCLRE1B DCLRE1C DCP2 DCUN1D5 DDB2 DDC DDIAS DDX11 DDX20 DDX39A DEFB132 DEPDC1 DEPDC1B DGLUCY DHRS3 DHX9 DIAPH3 DIO1 DIP2A DKC1 DLGAP5 DLX1 DNA2 DNAH5 DNAI7 DNAJC22 DNAJC6 DNAJC9 DNHD1 DOCK8 DONSON DPP9 DPY19L1 DPYD DRC8 DSC1 DSCC1 DSN1 DTL DTYMK DUS4L DUSP10 DUSP4 DYRK1B DZIP3 E2F1 E2F2 E2F7 E2F8 ECE2 ECT2 EFCAB13 EFHC2 EGF EGFL7 EGLN3 ELK1 ELK3 ELK4 ELOVL2 ELOVL6 EME1 EME2 EMP2 ENPP5 ENY2 EPG5 EPHA10 EPHA7 EPHB4 EPHX4 EPSTI1 ERCC6L ERFE ERG ERGIC2 ERICH5 ESCO2 ESPL1 ESRRG ETFBKMT ETNPPL EVA1B EVA1C EXO1 EXOC5 EXOSC3 EXOSC8 EZH2 F12 F5 FADS1 FAM111B FAM13A FAM171B FAM186A FAM216A FANCA FANCB FANCD2 FANCG FANCI FAS FBN2 FBXL13 FBXO11 FBXO24 FBXO44 FBXO5 FEN1 FER FERMT1 FGD3 FGFR1OP2 FGFR3 FGGY FIGNL1 FIRRM FLCN FLNC FNBP1 FOXM1 FOXN4 FOXP1 FRMD4B FRY FSIP1 FUT3 FYB1 FYB2 FYRD1 FZD2 G3BP1 GAL GART GAS2L3 GCNT2 GDPD1 GEMIN4 GFM1 GGT1 GIMAP2 GINS1 GINS2 GINS3 GINS4 GLYATL1 GNA14 GNAI1 GNB4 GNG7 GNS GOLGA8H GOLM2 GOSR1 GPR155 GPSM2 GPX8 GREB1 GRN GSAP GSN GTSE1 H2AC8 H2AJ H2AX H2BC21 H2BC5 H3C2 H4C2 H4C3 H4C4 H4C5 H4C8 HASPIN HAUS1 HAUS2 HAUS5 HAUS8 HCFC2 HELLS HEMK2 HERC4 HERC5 HERC6 HEXIM1 HGD HJURP HLF HMGB2 HMMR HOXA10 HOXA4 HSBP1L1 HSD17B14 HSD17B6 HSPA2 HTRA1 HYAL3 ICAM3 ID4 IDS IFIH1 IFIT5 IFITM1 IGF2BP3 IGFBP3 IGSF5 IGSF9 IKBIP IL17RB IL1RAPL1 IL36RN INAVA INCENP ING5 INPP4A INPP4B INPP5J INTS6 IPO11 IPO9 IQGAP2 IQGAP3 IRGQ IRS1 ISG20 ISX ITGB1 ITSN1 IZUMO4 JADE1 JAKMIP1 JUN KAT2B KAZALD1 KCND2 KCNJ12 KCNQ3 KCNQ5 KCNRG KCNU1 KCTD15 KCTD7 KDM1A KDSR KIAA0319L KIAA0513 KIDINS220 KIF11 KIF14 KIF15 KIF18B KIF20A KIF20B KIF22 KIF23 KIF2C KIF4A KIFC1 KIFC2 KISS1R KL KLF4 KLF5 KLHL1 KLHL24 KLHL28 KLK2 KMT2A KMT5A KNL1 KNSTRN KNTC1 KREMEN1 KREMEN2 KYNU L3HYPDH LACTB LAD1 LAMA1 LARP6 LBH LCN12 LCTL LHX2 LIF LIFR LIN54 LIN9 LMNB1 LMNB2 LMTK3 LONRF3 LOX LPCAT4 LRR1 LRRC34 LRRC3B LRRFIP2 LSM11 LSMEM1 LYAR LYRM9 LZTS2 MAB21L4 MAD2L1 MAF MAGOHB MANEAL MANSC1 MAP2 MAP3K20 MASTL MATN3 MATR3 MBOAT2 MCCC2 MCM10 MCM2 MCM3 MCM4 MCM5 MCM6 MCM7 MCM8 MCM9 MCPH1 MDC1 MDN1 MECOM MED13 MED30 MEIS1 MELK MESP2 MFNG MGAT4A MGAT4C MGLL MGME1 MIA3 MIGA1 MINK1 MIPEP MIS18A MIS18BP1 MKI67 MKLN1 MLKL MLLT3 MMRN2 MND1 MNS1 MOCOS MPHOSPH9 MPZL2 MRPS12 MSMB MST1 MT-ND6 MTAP MTFP1 MTFR2 MTHFD1L MTHFD2 MXD1 MXD4 MYB MYBL1 MYBL2 MYC MYO19 MYO9A N4BP2L1 NAP1L3 NATD1 NBEA NCAPD2 NCAPG NCAPG2 NCAPH NCOA3 NCS1 NDC1 NDC80 NDE1 NDUFAF5 NEB NEIL3 NEK2 NETO1 NEURL1B NFAT5 NFATC3 NFYA NKAPD1 NMU NNT NOP16 NOPCHAP1 NOX5 NPL NPM3 NPPC NR0B1 NRBP2 NRG1 NSUN6 NTNG1 NUF2 NUMB NUP35 NUP62 NUP85 NUSAP1 NXT1 OAF OAS3 OAZ3 ODAM ODF2 OIP5 OPTN OR3A2 OR51E1 ORC1 ORC6 OSTM1 PA2G4 PABIR3 PABPC5 PACRGL PADI2 PALS1 PARP10 PARP11 PARP2 PARPBP PASK PBK PBLD PBX1 PCDH17 PCDHB14 PCDHB15 PCDHB6 PCLAF PCLO PCNA PCNX2 PDE4A PDE4D PDE5A PDGFRL PDSS1 PELI1 PEX13 PF4V1 PFAS PFKFB2 PFKFB3 PGM2L1 PGM3 PHF19 PHF20L1 PHLDA1 PHLDA2 PIF1 PIGC PIK3C2A PIMREG PINK1 PKHD1L1 PKMYT1 PLA2G2A PLAAT5 PLAGL1 PLCB4 PLCG2 PLEKHA2 PLEKHA8 PLEKHS1 PLK1 PLK4 PLPBP PLPPR2 PLXNA3 PLXNB3 PMCH PNRC1 POC1A POLA1 POLA2 POLD3 POLE2 POLH POLQ POLR3B POLR3G POM121L2 PPAN PPARG PPFIA4 PPIF PPIL1 PPM1A PPM1L PPP1R12B PPP1R14B PPP2R2B PPP2R3B PRC1 PRELID3A PRICKLE1 PRIM1 PRIM2 PRKAA1 PRMT2 PRR11 PRR16 PRR23E PRTFDC1 PRUNE2 PSMB2 PSMC3IP PSMG4 PSRC1 PSTPIP2 PTGER3 PTGR3 PTN PTPRE PTPRR QRICH2 QRSL1 RAB14 RAB27A RAB31 RAB37 RAB3GAP1 RAB3IP RAB4B RABGAP1L RABIF RACGAP1 RAD18 RAD51 RAD51AP1 RAD54B RAD54L RAD9B RALGAPA2 RANGAP1 RAP1GAP RASD1 RBL1 RBM24 RBPMS2 RCAN2 RCBTB2 RCC1 RECQL4 REEP4 RETREG1 RFC2 RFC3 RFC4 RFC5 RFFL RFLNB RFWD3 RGCC RGS3 RHNO1 RHOBTB3 RIMS1 RIN2 RIPK1 RIPOR2 RMI2 RNASEH2A RNF125 RNF144A RNF146 RNF168 RNF17 RNF19A RNLS RNPS1 ROPN1 ROPN1L ROR1 RPP25 RPS27A RPS6KA6 RRAGB RRAGC RRM1 RRM2 RSRP1 RTKN2 RTN1 RTN4IP1 RUNX2 S1PR2 SACK1D SALL3 SAP30 SASS6 SBF2 SC5D SCIN SCN11A SCNN1G SDC1 SDC2 SEMA6A SEMA6D SEZ6L2 SFTPA2 SGO1 SGO2 SGSH SGSM1 SH2D4A SH3GL2 SH3RF3 SHCBP1 SHISA3 SIGMAR1 SIRT2 SIRT5 SIVA1 SIX1 SIX4 SKA1 SKA3 SKP2 SLC10A7 SLC12A3 SLC12A9 SLC13A1 SLC16A10 SLC16A14 SLC18B1 SLC1A4 SLC1A5 SLC25A19 SLC25A21 SLC25A24 SLC25A27 SLC26A6 SLC29A1 SLC29A2 SLC2A11 SLC2A13 SLC2A3 SLC35F1 SLC35G1 SLC39A8 SLC60A1 SLC6A11 SLC6A13 SLC7A2 SLC7A3 SLC9B1 SLF1 SLITRK6 SMAD6 SMAGP SMC2 SMIM3 SNRPN SNX25 SOCS3 SORBS3 SP8 SPAG5 SPAM1 SPARCL1 SPATA18 SPC24 SPC25 SPDL1 SPHK1 SPIDR SPIN4 SPTBN1 ST3GAL3 ST3GAL4 ST6GALNAC1 STAG1 STAM2 STC1 STC2 STEAP3 STEAP4 STIL STING1 STMN1 STON1 STRADA STT3B STX7 STXBP5L SUV39H1 SUV39H2 SV2C SYBU SYCP2 SYNGR3 SYT11 SYT4 TACC3 TAP2 TAPBPL TARP TBC1D31 TBX3 TBX5 TCAF2 TCEA3 TCEAL7 TCF19 TCF3 TCF4 TDP1 TEAD4 TEDC1 TEDC2 TENM1 TERT TESC TF TFPI TFRC THEMIS THRAP3 THRB TIFA TIMM21 TIPIN TK1 TLCD3A TLNRD1 TLR1 TM4SF1 TMEFF2 TMEM106B TMEM107 TMEM121 TMEM150C TMEM178A TMEM243 TMEM63A TMEM68 TMEM88 TMEM97 TMPO TNC TNFSF10 TNS1 TNS3 TOP2A TOPBP1 TOR3A TOX3 TPK1 TPM4 TPTE TPX2 TRAF3IP2 TRDMT1 TRIM13 TRIM14 TRIM2 TRIM48 TRIM7 TRIP13 TRIQK TROAP TRPC1 TRPM1 TRPM6 TRPM8 TSGA10 TSKS TSPAN1 TSPAN31 TTC12 TTC9 TTF2 TTK TUBA1A TUBA4A TUBG1 TUBGCP3 TXK TXNIP TXNL1 TYMS TYRO3 UBE2C UBE2T UCHL5 UCK2 UGT2B15 UGT2B17 UHRF1 UNG UNKL USF3 USP11 USP15 USP34 USP45 USP9Y VAMP1 VPS13C VPS8 VRK1 VSIG10 WDFY3 WDHD1 WDR36 WDR76 WEE1 WWTR1 XRCC4 YPEL1 ZBBX ZBED6 ZBTB11 ZBTB22 ZC3H6 ZDHHC17 ZDHHC2 ZFAND4 ZFP2 ZFP69B ZFYVE16 ZFYVE28 ZGRF1 ZIK1 ZMAT1 ZNF10 ZNF117 ZNF165 ZNF215 ZNF311 ZNF322 ZNF333 ZNF334 ZNF367 ZNF385B ZNF395 ZNF404 ZNF484 ZNF492 ZNF518A ZNF530 ZNF551 ZNF567 ZNF618 ZNF622 ZNF626 ZNF639 ZNF681 ZNF697 ZNF704 ZNF718 ZNF780B ZNF793 ZNF84 ZNF850 ZPLD1 ZSCAN20 ZSCAN30 ZSWIM6 ZWILCH ZWINT
